Source: Rummagene, which extracts columns of genes from supplementary tables. Genes are given as human symbols even where the study used another organism, and not in the table's order.

Genes (16): YAP1, CDCA7, RAD54L, CDK2, BRCA2, HPRT1, EXO1, BRCA1, MCM10, CDC6, CDC45, CDC25A, RAD51, CDT1, MCM4, DSCC1
Column: pone.0117522.s011.xls-Sheet1-Gene_Name
Caption: MA with ABI 7900HT or SsoAdvanced SyBr Green with CFX384 (Bio-Rad, Hercules, CA). See **S3 Table**  RT-PCR primer sequences for microarray result validation.(XLS)  Click here for additional data file

Genes (13): SLC39A6, HMGCS1, YAE1, PCDH12, SLC46A3, NOSTRIN, SLC2A3, TMC7, ANKRD52, IFI27, ORAI3, PLAG1, PDE2A
Column: pone.0117522.s010.xls-Up_1_5-Gene_Symbol
Caption: greater than 1.5-fold change in transcript abundance with both siYAP#1 and siYAP#2 (S7B Fig., **S2 Table**)  YAP microarray analysis candidate gene lists with gene expression change of 1.5 fold or above with a p-value less than 0.05 and a false discovery rate below 0.1.The “Down 1.5” tab contains all common genes between both siYAP#1 and siYAP#2 HUVECs with decreased expression change of 1.5 fold or more. The “Up 1.5” tab contains all common genes between both siYAP#1 and siYAP#2 HUVECs with increased expression change of 1.5 fold or more.(XLS)  Click here for additional data file

Genes (41): EEIG2, PKP2, UHRF1, DSCC1, SHISA3, TGFB2, SORT1, RSPO3, FANCC, ATAD2, YAP1, TOX, ERCC6L, FAM111B, BRCA1, SLFN11, EXO1, TCF19, CERS6, ALG11, PTX3, INHBA, GDF6, RAD54L, ARHGAP11A, STEAP2, MCM4, C4orf46, BRCA2, HELLS, SGO1, FST, MCM10, CDC6, KIF14, SECISBP2, CLSPN, KCTD14, MIS18A, RFC1, TFAM
Column: pone.0117522.s010.xls-Down_1_5-Gene_Symbol

Genes (393): USP11, NEMP1, OSGIN2, LRRC17, RTKN2, EZH2, GUCY1B1, ZHX1, DOLPP1, KLHL13, P2RX7, RMI1, POLA1, CDCA2, TMED8, MCM7, PTX3, RAD51, GMNN, H4C2, H2AC8, ENOPH1, IGFBP3, NCAPD3, TOR1AIP1, PYGO1, BARD1, FANCD2, ELAC2, ALKBH3, DIAPH3, MINPP1, SHISA3, KLHL42, PLXNA4, MCM4, CYP2U1, CDC26, NCAPG, CCNF, TTC4, SEPHS1, MSH3, QTRT2, H2AC4, C6orf62, SORT1, CDT1, P3H2, CHAF1B, ARHGAP20, ZMAT2, SRCAP, LNX2, RABEP1, WWC3, NCAPH, KIF15, TCOF1, TMPO, CHML, FANCI, SNX30, PKMYT1, CHURC1-FNTB, C4orf46, UBE2C, CDK2, ORC1, UHRF1, ATAD2, H2AC7, OCLN, PRIM2, DNAJC14, RFC5, CENPL, MYBL1, TACC3, TGFB2, XRCC2, FANCA, NSD1, BLM, DHFR, DHRS9, H2AC12, MSH6, SUV39H1, BRIP1, CENPW, BRCA2, MCM2, ZWINT, H1-5, FAM174B, ZYG11A, TROAP, EME1, H1-3, BCAS2, ARHGAP18, RAD54L, MIX23, MLLT3, CDCA7, WDFY1, CENPU, SPINDOC, CDCA8, FANCB, CDC25A, ELOVL4, TOE1, E2F4, TCAF1, ASPM, WASF3, PLK4, LMO4, PPRC1, PRIM1, SPAG5, CKS1B, GPATCH1, AURKA, CCDC125, CENPO, MLH1, CCNB1, PIP5K1A, RRS1, ID2, SAMD15, RSPO3, KIF24, POLE2, TOPBP1, SFXN2, NASP, RPRD1B, BDP1, ALKBH8, FST, KIFC1, H4C9, EEIG2, GCNA, FAXC, HJURP, GTSE1, SMAD9, CORO1A, GSTCD, CHEK1, UTP20, METTL4, APIP, ARHGAP11A, RAP2A, BMP2, RBM14, ARRB2, DDX11, STIL, SH3BGRL2, NSD2, SGMS2, CDC6, BRCA1, OSBPL11, HSPH1, PRC1, AKAP5, NRG1, H1-1, COBLL1, MYEF2, BDNF, AMPH, H2BC12, EIF2AK1, RFWD3, UBE2T, ARL13B, RAD23A, RBL1, CDCA7L, TEX2, HASPIN, ZNF704, SGO1, SLC7A2, NUP35, PAGR1, WBP11, FSD1, H3C10, ENPP4, DSN1, DCP1A, MCM10, E2F8, NRK, TLCD3A, UNG, H2BC9, KIF14, CKAP2, LMNB1, DCLRE1B, TYMS, HSPA1A, S1PR3, RPGR, RHPN2, POLE, TCEAL1, CIP2A, IL6, NUF2, CENPI, CLDN10, ALG11, EMP2, SGO2, TAF3, EXO1, C6orf89, TAF5L, ENO2, INHBA, NEXN, TMEM268, POLQ, GINS3, SCN8A, CDC25C, CLIP3, CDCA3, DSCC1, H4C6, OTUD6B, DNMT1, TICRR, TK1, SHC3, FBXO32, KLHL5, DDX10, CEP128, PKP2, HAUS4, ZNF286A, FANCE, MCM5, BCL7B, THAP10, PPP6R1, DFFA, TCF19, CPAP, RFC1, PCLAF, ASNS, PIM1, GDF6, PAK1IP1, ZNF362, TSR2, TBC1D4, ZBTB2, H3C13, COA6, RIMS2, MRTO4, H1-2, TMEM237, CENPM, AFF4, CDC45, FGD4, FANCC, MRTFB, TCF3, MCM3, KRT80, MIS18A, MKI67, BIRC5, ARMCX2, EVI2B, CHAF1A, RPL7L1, MRPL18, POLA2, DTL, H3C14, UBE2S, KCNT2, OBI1, CENPV, PEX2, COMMD8, H2BC14, CANT1, BNC1, TFAM, HLA-DPB1, FANCG, BNC2, CAMK2N1, SECISBP2, RBBP4, WDR82, NUP153, DAZAP2, C8orf33, H2AC13, CDCA5, ZGRF1, FEN1, GINS1, SLFN11, RANBP1, ERCC6L, MSH5, POLR1G, H2AC16, ISG20L2, STEAP2, H2AC17, USP13, EMG1, CENPA, CERS6, VAPA, TTC31, SMARCE1, TSHZ3, H2BC17, ZBTB21, TOX, KCTD14, STOX1, H3C7, PPP1R3B, PCNA, MMS22L, MYRIP, KPNB1, H4C4, ORC6, CBL, KIF22, HAUS6, MYO19, ATAD5, H2AC21, RAPH1, FAM111B, IQGAP3, BRI3BP, YAP1, HELLS, SMCO4, CPA3, KDSR, FBXO16, MAGI3, POP7, MGARP, PMEPA1, PAK1, NDC80, ACKR3, CLSPN, H4C3, H3C2, FIBP, PSMC3IP, DSE, MRPL35, KANSL3, TMEM106C, CHSY1, FRMD5, TIAM2, MAGED1, WDR76, HACL2, SULF1, CCDC88A
Column: pone.0117522.s009.xls-Down_1_2-Gene_Symbol
Caption: transfected with siYAP#1 and siYAP#2 as compared to the RISC-free control group (Fig. 5A, **S1 Table**)  YAP microarray analysis candidate gene lists with gene expression change of 1.2 fold or above with a p-value less than 0.05 and a false discovery rate below 0.1.The “Down 1.2” tab contains all common genes between both siYAP#1 and siYAP#2 HUVECs with decreased expression change of 1.2 fold or more. The “Up 1.2” tab contains all common genes between both siYAP#1 and siYAP#2 HUVECs with increased expression change of 1.2 fold or more.(XLS)  Click here for additional data file

Genes (173): PLXNB2, HIPK3, LRRC32, SLC39A6, DCP2, CLSTN3, CTSL, NR1H2, CASTOR1, CARD8, TLR6, EMP1, TMEM37, LNPK, ZNF792, EHD1, CLN8, PLEKHG1, ZNFX1, TMED5, EGFR, RHBDF1, ERO1A, CD82, ACTA2, PLA2G15, TRIM8, LONRF1, SRD5A3, IL6R, PDCD1LG2, PLSCR4, TRIB1, LSS, BPHL, GTF2B, ABCC2, SLC46A3, LIPG, ZBTB34, CDC37L1, HBP1, NPC1, WFS1, RAB11FIP2, KLF13, PRKAB1, PBXIP1, SLC2A14, S1PR1, SLC35D2, TNFSF4, CD276, FAS, GRK5, BMP2K, H3-5, PCTP, MINK1, SPRED1, SFT2D1, CHMP4B, PTPN21, TNFRSF21, DIAPH2, RNF38, SNCG, PRRG1, WDR37, SLC66A3, C3AR1, NOSTRIN, ACER2, IFI27, ANKRD52, NBEAL2, FAM171A1, ANGPTL4, RNASET2, TMC7, DYNLT5, NRP2, HSD17B10, KCTD13, RHOBTB1, SLC17A5, PUDP, LBH, STRADB, FAM222B, VWF, AFAP1L1, ZFP57, C6orf120, OAS1, ARMCX1, SH2D3C, TNFRSF10B, PIK3R2, GSN, HOXB8, HOXB3, TM6SF1, LMBR1L, THSD4, NADSYN1, ORAI3, COLGALT1, PRKCD, IL10RB, TNFRSF10D, NACC2, DYSF, IAH1, MMP15, DHRS7, KCTD20, ACVR2B, CCND2, PDE2A, RALA, PCDH12, RASGRP3, TNFAIP1, TMEM63B, PIK3IP1, NECAP1, PKD1L1, EPHA4, HMGCS1, TGFBR2, KDR, DUSP4, YAE1, SESN1, GDPD5, CHD7, ARRB1, ABLIM3, OR1L8, CDC42EP2, TBC1D8, CNEP1R1, ZSWIM6, FLVCR2, KLHL6, RNF187, PLAG1, TSPAN9, DCBLD1, ADCY4, PLD1, ABCC10, CHN2, PTPRM, DICER1, GAN, RAMAC, CCRL2, DNAAF9, RIN2, ZDHHC9, CEACAM1, SLC2A3, TAP1, ASB13, KANK3, PHLDB1, PPP2R1B, INSIG1, ICAM1, BHLHE40, TNRC6B
Column: pone.0117522.s009.xls-Up_1_2-Gene_Symbol

Paper: PMC4312014
